Paper: PMC11272604
Source: Rummagene, which extracts columns of genes from supplementary tables. Genes are given as human symbols even where the study used another organism, and not in the table's order.

Column: JCMM-28-e18576-s001.docx-1-ALK
Genes (14): BCL10, ARID1B, BCL2, BCOR, BCORL1, AKT1, AKT2, ARID1A, ATM, B2M, BCL6, ATR, APC, ARID2

Column: JCMM-28-e18576-s001.docx-1-BIRC3
Genes (14): CD70, CCND2, CDKN1B, CDKN2B, CD79A, BTK, CCND3, BRAF, CARD11, CDKN2A, CD274, CALR, CDKN2C, CCND1

Column: JCMM-28-e18576-s001.docx-1-CD79B
Genes (14): CD83, DDX3X, DNMT3A, CREBBP, CXCR4, CD58, ERBB4, EP300, DTX1, EZH2, CTLA4, CYLD, CIITA, CTNNB1

Column: JCMM-28-e18576-s001.docx-1-FAS
Genes (14): JAK1, ID3, IRF4, IKZF1, JAK2, FBXW7, HRAS, FBXO11, KDM6A, JAK3, FAT1, INPP5D, FOXO1, GNA13

Column: JCMM-28-e18576-s001.docx-1-KDR
Genes (14): MALT1, KMT2A, MDM2, LYN, KLHL6, KMT2D, KRAS, KIT, MAP2K1, KMT2C, MEF2B, MED12, MTOR, MAP3K14

Column: JCMM-28-e18576-s001.docx-1-MYC
Genes (14): NFKBIE, PDCD1LG2, NOTCH2, NFKB2, PIK3CA, NFKBIA, PIK3R1, NF1, PAX5, PIK3CD, NFKB1, MYD88, NOTCH1, NRAS

Column: JCMM-28-e18576-s001.docx-1-PIM1
Genes (14): SMARCA4, PTPN6, SETD2, SPEN, PLCG2, RB1, PTPRD, POT1, SGK1, ROS1, PTEN, SOCS1, PRDM1, SF3B1

Column: JCMM-28-e18576-s001.docx-1-STAT3
Genes (14): TP63, TBL1XR1, TET2, TNFRSF14, TRAF3, STAT6, TP73, TCF3, NSD2, TRAF5, TRAF2, TNFAIP3, TP53, SYK

Column: JCMM-28-e18576-s001.docx-1-XPO1
Genes (6): IGL, TRG, TRB, TRA, IGH, IGK
